Paper: PMC4917320
Source: Rummagene, which extracts columns of genes from supplementary tables. Genes are given as human symbols even where the study used another organism, and not in the table's order.

Column: medscimonit-22-1508.nxml--Seed_genes
Caption: 21 seed genes were detected in DCNs, and their average z-scores are displayed in **Table 1**  Seed genes and their z-scores in DCNsUBE2KPMPCBDLDRARSARL1UBA2TRIP12NAA50SMC3MED4NUP37DHX15ASUNDDX18DDX1NUSAP1IPO5NDUFV2SNX4KIF11MTF2
Genes (21): ARL1, DDX1, DDX18, DHX15, DLD, INTS13, IPO5, KIF11, MED4, MTF2, NAA50, NDUFV2, NUP37, NUSAP1, PMPCB, RARS1, SMC3, SNX4, TRIP12, UBA2, UBE2K
